Gene lists read by software from the paper's tables and supplementary files (Rummagene). Names were converted to human gene symbols, whatever the organism studied; row order is not kept.

Genes (5): RPS18, RPS16, RPS27, RPS5, PSMD1
Column: 11696_2022_Article_2298.nxml--Ligands
Caption: based on some crucial parameters such as the number of H-bond acceptors less than **1**  Drug-likeness prediction by lipinski’s rule of five of 9 best isatin derivativesS1S2S3S5S16S18S27S36S42

Paper: PMC9216297
